Paper: PMC9682254
Gene lists read by software from the paper's tables and supplementary files (Rummagene). Names were converted to human gene symbols, whatever the organism studied; row order is not kept.

Column: Table_1.xls-Supplementary_Table_5-Unnamed_1
Caption: Click here for additional data file
Genes (448): ABCB4, ABCC4, ABCG2, ABHD2, ABT1, ACACB, ADARB1, ADCY1, ADCYAP1, ADGRE1, AHI1, AKT3, ALDH1B1, ALPL, ANK1, ANOS1, ANP32B, APBA2, APBB2, APOD, APOE, APOL3, AQP3, ARHGAP8, ASF1A, ATF2, ATG7, ATM, ATP9A, B3GAT1, BACH2, BATF, BCAT1, BCL11A, BCL11B, BCL2, BIRC5, BLK, BLNK, BLVRB, BORA, BST1, BST2, BTG3, CALB2, CAMLG, CASP8, CAT, CCL1, CCL13, CCL17, CCL22, CCL4, CCL7, CCR2, CCR3, CCR9, CD101, CD160, CD163, CD19, CD1A, CD1B, CD1C, CD1E, CD2, CD209, CD28, CD38, CD3D, CD3E, CD3G, CD6, CD70, CD72, CD84, CD8A, CD93, CD96, CDC14A, CDC25C, CDC5L, CDC7, CDK5R1, CDKN2AIP, CEACAM3, CEACAM8, CENPF, CEP68, CH25H, CHGB, CHI3L1, CHI3L2, CHIT1, CLC, CLEC10A, CLEC5A, CMA1, COCH, COL1A1, COL3A1, COL6A1, COL6A2, COL8A2, COLEC12, CPA3, CR2, CREBZF, CRISPLD2, CSF1R, CSF2, CSF3R, CTLA4, CTNS, CTSG, CTSK, CTSW, CXCL13, CXCL5, CXCR2, CXCR5, CXCR6, CYBB, CYLD, CYP4F3, CYSLTR2, DCN, DCSTAMP, DDX17, DDX50, DGKI, DHFR, DNAJB1, DNASE2B, DOCK9, DOK5, DPP4, DTNB, DUSP2, DUSP4, DUSP5, DYSF, EBI3, EGFL6, ELANE, ELAPOR1, EMP1, EVI5, EWSR1, EZR, F13A1, FABP4, FAM111A, FCAR, FCGR3B, FCRL2, FDX1, FEZ1, FGF18, FLI1, FLT3LG, FN1, FOXJ1, FOXP3, FPR1, FPR2, FRYL, FUT5, FYB1, FZD2, FZR1, G0S2, GADD45A, GALC, GATA2, GATA3, GDPD5, GLDC, GM2A, GNG7, GNLY, GOLGA8A, GPC4, GREM1, GSTA4, GSTT1, GTF3C1, GUCA1A, GZMA, GZMB, GZMH, GZMM, H1-2, H4C12, HAUS3, HBEGF, HDC, HELLS, HES1, HEY1, HLA-DOB, HNRNPH1, HPGD, HPSE, HRH4, HS3ST2, HSD11B1, ICA1, ICOS, IDO1, IFNG, IFT38, IGFBP5, IGL, IL12RB2, IL17A, IL17RA, IL21R, IL22, IL26, IL3RA, IL5RA, ITM2A, KAT6A, KBTBD11, KCNH2, KCNJ15, KCNK5, KIR2DL3, KIR2DS1, KIR2DS2, KIR2DS5, KIR3DL1, KIR3DL3, KIR3DS1, KIT, KLF12, KLF9, KLRB1, KLRD1, KLRF1, KMT2A, LAIR2, LAMP3, LCK, LDB3, LDLRAD4, LEPROTL1, LILRB2, LIMA1, LIME1, LMAN2L, LRBA, LRP8, LRRN3, LTA, LTK, MADD, MAF, MAGEH1, MAOB, MAP3K1, MAPRE3, MARCO, MB, MCM3AP, ME1, MEF2C, MEFV, MGAM, MICAL2, MICAL3, MLPH, MME, MMP12, MPO, MPPED1, MRC2, MRTFB, MS4A1, MS4A2, MS4A4A, MS4A6A, MSR1, MUC3B, MYO15B, MYO6, MYO7A, NAP1L4, NCALD, NCR1, NEFL, NEIL3, NFATC3, NFATC4, NKG7, NPR1, NR0B1, NUDT9, NUP107, OAS3, OSBPL10, PAMR1, PASK, PCM1, PCNX1, PCOLCE2, PDCD1, PDLIM4, PF4, PHC3, PHEX, PHF10, PLA2G6, PMCH, PMEPA1, PNOC, POLR2J2, POMT1, PPARG, PPFIBP2, PPM1H, PPP1R2, PPP2R5C, PREP, PRF1, PRG2, PRKCQ, PRR5, PRX, PSMD4, PTGDR2, PTGDS, PTGIS, PTGS1, PTPN13, PVALB, QRSL1, RAI14, RAP1GAP, RBM3, RCOR3, REPS1, RNASE2, RORA, RORC, RPA1, RPP38, RRAD, RRP12, RUNX3, S100A12, S1PR5, SCARB2, SCG2, SCG5, SCN3A, SEC24C, SF1, SGCB, SGMS1, SH2D1A, SH3TC1, SIAH1, SIGIRR, SIGLEC5, SIGLEC6, SIRPG, SKAP1, SLC15A2, SLC16A7, SLC18A2, SLC22A4, SLC24A3, SLC25A12, SLC25A37, SLC30A5, SLC39A14, SLC7A10, SLC7A6, SLC7A8, SMAD1, SMAD2, SMPD3, SNRPD1, SPIB, SRSF10, SRSF7, ST8SIA1, STK39, STX16, SULT1C2, SYNGR3, SYNJ1, SYT17, TACSTD2, TAGLN, TAL1, TBC1D5, TBCC, TBCD, TBXA2R, TCL1A, TCTN2, TECPR2, TGIF1, THADA, THBS1, THBS4, THUMPD1, TIMM8A, TINAGL1, TIPARP, TKTL1, TLE5, TMC6, TMEM259, TNFRSF10C, TNFRSF17, TOX, TPSAB1, TPSB2, TRA, TRAF3IP3, TRAPPC9, TRAT1, TRMO, TSC22D3, TSHR, TXK, UBE2L3, USP9Y, VAMP2, VASH1, VWA5A, WDHD1, XCL1, ZBTB16, ZBTB32, ZEB1, ZFP36L2, ZNF205, ZNF22, ZNF528, ZNF609, ZNF747, ZNF764, ZNF91

Column: Table_1.xls-Supplementary_Table_5-Unnamed_2
Caption: Click here for additional data file
Genes (454): ABCB4, ABCC4, ABCG2, ABHD2, ABT1, ACACB, ADARB1, ADCY1, ADCYAP1, ADGRE1, AHI1, AKT3, ALDH1B1, ALPL, ANK1, ANOS1, ANP32B, APBA2, APBB2, APOD, APOE, APOL3, AQP3, ASF1A, ATF2, ATG7, ATM, ATP9A, B3GAT1, BACH2, BATF, BCAT1, BCL11A, BCL11B, BCL2, BIRC5, BLK, BLNK, BLVRB, BORA, BST1, BST2, BTG3, CALB2, CAMLG, CASP8, CAT, CCL1, CCL13, CCL17, CCL22, CCL4, CCL7, CCR2, CCR3, CCR9, CD101, CD160, CD163, CD19, CD1A, CD1B, CD1C, CD1E, CD2, CD209, CD28, CD38, CD3D, CD3E, CD3G, CD6, CD70, CD72, CD84, CD8A, CD93, CD96, CDC14A, CDC25C, CDC5L, CDC7, CDK5R1, CDKN2AIP, CEACAM3, CEACAM8, CENPF, CEP68, CH25H, CHGB, CHI3L1, CHI3L2, CHIT1, CLC, CLEC10A, CLEC5A, CMA1, COCH, COL1A1, COL3A1, COL6A1, COL6A2, COL8A2, COLEC12, CPA3, CPPED1, CR2, CREBZF, CRISPLD2, CSF1R, CSF2, CSF3R, CTLA4, CTNS, CTSG, CTSK, CTSW, CXCL13, CXCL5, CXCR1, CXCR2, CXCR5, CXCR6, CYBB, CYLD, CYP4F3, CYSLTR2, DCN, DCSTAMP, DDX17, DDX50, DGKI, DHFR, DNAJB1, DNASE2B, DOCK9, DOK5, DPP4, DUSP2, DUSP4, DUSP5, DYSF, EBI3, EGFL6, ELANE, ELAPOR1, EMP1, EVI5, EZR, F13A1, FABP4, FAM111A, FCAR, FCGR3B, FCRL2, FDX1, FEZ1, FGF18, FLI1, FLT3LG, FN1, FOXJ1, FOXP3, FPR1, FPR2, FRYL, FUT5, FYB1, FZD2, FZR1, G0S2, GADD45A, GALC, GATA2, GATA3, GDPD5, GLDC, GM2A, GNAS, GNG7, GNLY, GOLGA8A, GPC4, GREM1, GSTA4, GSTT1, GTF3C1, GUCA1A, GZMA, GZMB, GZMH, GZMM, H1-2, H4C11, HAUS3, HBEGF, HDC, HELLS, HES1, HEY1, HLA-DOB, HNRNPH1, HPGD, HPGDS, HPSE, HRH4, HS3ST2, HSD11B1, ICA1, ICOS, IDO1, IFNG, IFT38, IGFBP5, IL12RB2, IL17A, IL17RA, IL21R, IL22, IL26, IL3RA, IL5RA, ITM2A, KANK2, KAT6A, KBTBD11, KCNH2, KCNJ15, KCNK5, KIR2DL3, KIR2DS2, KIR2DS4, KIR2DS5, KIR3DL1, KIR3DL3, KIR3DS1, KIT, KLF12, KLF9, KLRB1, KLRD1, KLRF1, KMT2A, LAIR2, LAMP3, LCK, LDB3, LDLRAD4, LEPROTL1, LILRB2, LIMA1, LIME1, LMAN2L, LPCAT4, LRBA, LRP8, LRRN3, LTA, LTK, MADD, MAF, MAGEH1, MAOB, MAP3K1, MAPRE3, MARCO, MB, MCM3AP, ME1, MEF2C, MEFV, MGAM, MICAL2, MICAL3, MLPH, MME, MMP12, MPO, MPPED1, MRC2, MRTFB, MS4A1, MS4A2, MS4A4A, MS4A6A, MSR1, MUC3B, MYO15B, MYO6, MYO7A, NAP1L4, NCALD, NCOR2, NCR1, NEFL, NEIL3, NFATC3, NFATC4, NKG7, NMT2, NPR1, NR0B1, NUDT9, NUP107, OAS3, OSBPL10, PAMR1, PASK, PCM1, PCNX1, PCOLCE2, PDCD1, PDLIM4, PDXK, PF4, PHC3, PHEX, PHF10, PLA2G6, PMCH, PMEPA1, PNOC, POMT1, PPARG, PPFIBP2, PPM1H, PPP1R2, PPP2R5C, PREP, PRF1, PRG2, PRKCQ, PRR5, PRX, PSMD4, PTGDR2, PTGDS, PTGIS, PTGS1, PTPN13, PVALB, QRSL1, RAI14, RAP1GAP, RBM3, RCOR3, REPS1, RNASE2, RORA, RORC, RPA1, RRAD, RRP12, RUNX3, S100A12, S1PR5, SCARB2, SCG2, SCG5, SCN3A, SEC24C, SF1, SGCB, SGMS1, SH2D1A, SH3TC1, SIAH1, SIGIRR, SIGLEC5, SIGLEC6, SIK1, SIRPG, SKAP1, SLC15A2, SLC16A7, SLC18A2, SLC22A4, SLC24A3, SLC25A12, SLC25A37, SLC30A5, SLC39A14, SLC7A10, SLC7A6, SLC7A8, SMAD1, SMAD2, SMPD3, SNRPD1, SPDYE2, SPIB, SRSF10, SRSF7, ST8SIA1, STK39, STX16, SULT1C2, SYNGR3, SYNJ1, SYT17, TACSTD2, TAGLN, TAL1, TBC1D5, TBCC, TBCD, TBXA2R, TCL1A, TCTN2, TECPR2, TGIF1, THADA, THBS1, THBS4, THUMPD1, TIMM8A, TINAGL1, TIPARP, TKTL1, TLE5, TMC6, TMEM259, TNFRSF10C, TNFRSF17, TOX, TPSAB1, TPSB2, TRAF3IP3, TRAPPC9, TRAT1, TRMO, TRPV6, TSC22D3, TSHR, TTC38, TXK, UBE2L3, USP9Y, VAMP2, VASH1, VWA5A, WDHD1, XCL1, YME1L1, ZBTB16, ZBTB32, ZFP36L2, ZNF205, ZNF22, ZNF528, ZNF609, ZNF747, ZNF764, ZNF91
